Paper: PMC6637206
Source: Rummagene, which extracts columns of genes from supplementary tables. Genes are given as human symbols even where the study used another organism, and not in the table's order.

Column: 41598_2019_46808_MOESM1_ESM.docx-1-GENE
Caption: significant pleiotropic enrichment was shown in stratified Q-Q (Fig. 1) and TDR plots (Fig. **S1**)  Supplementary Information
Genes (21): ADAMTS13, ALDH2, ATXN2, BAG6, BTD, CACNB2, COL4A1, COL4A2, CSMD1, CUX2, FNDC3B, FURIN, GPR149, ICA1L, LY6G6C, MRAS, PECAM1, PHACTR1, PTPN11, RAI1, ZPR1

Column: 41598_2019_46808_MOESM1_ESM.docx-10-GENE
Caption: significant pleiotropic enrichment was shown in stratified Q-Q (Fig. 1) and TDR plots (Fig. **S1**)  Supplementary Information
Genes (11): ALDH2, ATXN2, BAG6, COL4A2, CUX2, FGD5, FURIN, LY6G6C, PECAM1, PLEKHA7, PTPN11
